Paper: PMC12613347
Source: Rummagene, which extracts columns of genes from supplementary tables. Genes are given as human symbols even where the study used another organism, and not in the table's order.

Column: 12967_2025_7386_MOESM5_ESM.xlsx-Sheet1-Gene_set
Genes (104): AADAT, AASS, ADHFE1, ADSS1, ALDH18A1, ALDH4A1, ALDH5A1, AMDHD1, ARG1, ARG2, ARHGAP11B, ASL, ASNS, ASNSD1, ASRGL1, ASS1, ATCAY, ATP2B4, ATP5F1A, BLOC1S6, CA5A, CAD, CLN3, COX10, COX16, COX5A, CPS1, CTPS1, CTPS2, DAO, DDAH1, DGLUCY, FAH, FPGS, FTCD, GAD1, GAD2, GATB, GATC, GCLC, GCLM, GFPT1, GFPT2, GGT1, GLS, GLS2, GLUD1, GLUD2, GLUL, GLYATL1, GLYATL1B, GMPS, GOT1, GOT2, HAL, KYAT1, LGSN, LIPT1, MDH1, MECP2, MTHFS, NADSYN1, NAGS, NDUFB10, NDUFC2, NIT2, NOS1, NOS2, NOS3, NOXRED1, NR1H4, OAT, OTC, PDP1, PFAS, PHGDH, PNPO, PPAT, PRODH, PRODH2, PYCR1, PYCR2, PYCR3, QRSL1, RIMKLA, RIMKLB, SIRT4, SLC25A13, SLC36A2, SLC38A1, SLC3A1, SLC6A18, SLC6A19, SLC6A20, SLC7A11, SLC7A7, SLC7A9, TALDO1, TARS2, TAT, TEFM, TNFRSF11B, UCP2, UROC1

Column: 12967_2025_7386_MOESM6_ESM.xlsx-Sheet1-Unnamed_0
Genes (400): A2M, ACHE, ADAM8, ADAP2, ADCY7, AGK, AGPS, ALDH4A1, ALDOC, ALOX5, ANKRD40, ANXA1, ANXA3, APOLD1, AQP1, ARC, AREG, ARG2, ARHGAP11A, ARHGAP15, ARHGAP30, ARHGAP9, ARID3A, ARL14, ASF1B, ASNS, ASRGL1, ASS1, ATF3, ATP5F1A, ATXN7, AURKA, AURKB, AXL, B4GALT1, BCAT1, BCL2A1, BIN2, BIRC5, BRCA1, BRCA2, BTK, C11orf96, C12orf75, C1QTNF6, C1orf162, C21orf58, CAV1, CAVIN2, CCL2, CCL3L3, CCN1, CCN2, CCNA2, CCNE1, CCNP, CCR7, CD247, CD27, CD300A, CD37, CD4, CD48, CD53, CD55, CD79A, CD79B, CD83, CD84, CD93, CDC6, CDCA3, CDCA8, CDK1, CDKN3, CELF2, CENPE, CENPK, CENPL, CENPM, CENPN, CENPU, CENPW, CENPX, CHEK1, CIAPIN1, CIP2A, CIT, CKS1B, CLCF1, CLDN23, CLEC4A, CLIC4, CLSPN, CMPK2, COL6A3, CPVL, CREB5, CRIP1, CRISPLD2, CRYAB, CSF2RA, CST6, CTSK, CTSW, CXCL1, CXCL14, CXCL2, CXCL3, CXCL8, CXCR4, CYP4F22, CYRIA, CYTIP, DACT3, DEFB1, DENND2C, DERL3, DNAJB1, DOK2, DPYSL2, DUSP4, E2F1, E2F7, ECM1, EDN1, EFNB2, EGFL7, EGR1, EGR3, EGR4, EMILIN1, EMP3, ENPP2, ENTPD1, EPB41L3, EPHA2, EPPK1, EREG, ERN1, ESCO2, EVI2A, EZH2, F2R, FAM43A, FANCD2, FCER1A, FCGR3A, FEN1, FGFBP1, FILIP1L, FLT1, FMNL3, FN1, FOS, FOXM1, FPR3, FRMD4B, FXYD1, FXYD4, GADD45B, GALNT18, GBP5, GCLC, GCLM, GGH, GIMAP1, GINS2, GLS, GLUL, GNG2, GNLY, GPRC5A, GPX3, GYPC, H1-10, H2BC11, H3C10, HAMP, HBB, HCAR3, HCK, HCST, HES2, HLA-DQB2, HSPA1A, HSPA6, ICAM1, IER2, IER5, IFFO2, IFNG, IGSF6, IL10RA, IL1A, IL1B, IL1R2, IL2RB, IL7R, ITGA1, ITGA4, ITM2A, ITPKC, JARID2, JSRP1, JUN, JUND, KCNK15, KCNMB1, KHK, KIF18A, KIF23, KIFC1, KLRC1, KNL1, LAG3, LAMA4, LAPTM5, LAT2, LBH, LCP1, LCP2, LGALS1, LGALS2, LILRB3, LIPH, LST1, LTB, LTBP1, LURAP1L, LY86, LY96, MAP1B, MAP2K3, MAP4K1, MAPRE2, MARCHF1, MARK4, MB, MCM2, MDH1, MEF2C, METRN, MGP, MMD, MMP12, MMP13, MMP9, MPP1, MROH8, MSR1, MT1M, MTFR2, MYLK, MYO1G, MZB1, NCAPD2, NCAPG2, NCEH1, NCF2, NCKAP1L, NCOR2, NDC80, NETO2, NFKBIZ, NKG7, NMU, NNMT, NR4A3, NRM, NUAK2, NUSAP1, OIP5, OLFML3, ORC6, P2RY6, PAQR4, PARD6B, PARVG, PCLAF, PDE4B, PDPN, PHACTR1, PHF19, PHGDH, PIF1, PIM2, PLA2G2A, PLAC8, PLCG2, PLEK, PLK3, PMAIP1, POC1A, PPP1R14A, PPP1R3C, PRR11, PRSS27, PSORS1C2, PSRC1, PTGS2, PTPN7, PTPRS, PTTG1, PYHIN1, RAD51AP1, RASGEF1B, RASGRP1, RBP1, RCAN1, RCSD1, RGS2, RNASE6, RND1, RND3, RRAD, RRAGD, RRM2, RTKN2, RUNX3, S100A4, SASH3, SCIN, SEMA7A, SGO1, SGO2, SIRPA, SIT1, SKA3, SLA, SLAMF7, SLC12A2, SLC16A1, SLC16A10, SLC2A3, SLC30A9, SLC31A2, SLC40A1, SLC4A1, SLC6A8, SLC7A7, SLCO2B1, SLFN11, SLURP1, SMIM3, SOD3, SOX6, SOX9, SPAG5, SPC24, SPDL1, SPIB, SPINK5, SPN, SPOCK2, SPON2, SREBF1, ST3GAL6, ST8SIA4, STK17B, STX11, SYT12, TAGLN, TALDO1, TAMALIN, TBC1D10C, TEDC2, TFEC, TIPE2, TK1, TNF, TNFAIP3, TNFRSF18, TNFRSF4, TOP2A, TPPP3, TRIB1, TRIB3, TRIP13, TRPV2, TSC22D2, TSPAN4, TTC9, TTYH1, TYMS, TYROBP, UBE2C, UBE2E2, UCP2, UHRF1, UPK1A, UPK2, VASH1, VTA1, VWF, WAS, ZEB1, ZFAND2A, ZNF165, ZWINT

Column: 12967_2025_7386_MOESM7_ESM.xlsx-Sheet1-gene
Genes (23): ATP2B4, CAD, CTPS2, DAO, GCLM, GFPT1, GFPT2, GMPS, LIPT1, MDH1, NADSYN1, NDUFC2, NOS3, OAT, PHGDH, PYCR1, SLC25A13, SLC7A11, SLC7A9, TALDO1, TAT, TNFRSF11B, UCP2

Column: 12967_2025_7386_MOESM12_ESM.xlsx-Sheet1-gene
Genes (13): CAD, GCLM, GFPT2, GMPS, LIPT1, NADSYN1, NDUFC2, NOS3, PYCR1, SLC7A11, SLC7A9, TALDO1, TAT

Column: 12967_2025_7386_MOESM13_ESM.xlsx-Sheet1-Unnamed_0
Genes (498): AARS1, ABCC2, ACAD10, ACO2, ACTR10, ACTR3B, ADAM19, ADGRL1, ADK, AFF3, AGO4, AK4, AKAP1, AKIRIN1, ALDH6A1, ALX3, AMZ2, ANKMY1, ANKRD16, ANKRD34A, ANKRD36B, ANOS1, ANP32B, ANTXR1, ANXA5, AP3S1, APEH, ARFGEF3, ARHGAP10, ARHGAP32, ARHGDIB, ARHGEF10L, ARHGEF16, ARHGEF9, ARPC3, ARPC5, ARPIN, ASNS, ATF3, ATG12, ATP6V1D, ATP6V1G1, ATXN7, AVEN, B3GNT3, BACE1, BAK1, BCAS4, BCL2L11, BICC1, BMF, BNC2, BPTF, BRD3, BTBD10, C11orf71, C12orf75, C1orf21, C2CD2L, CA2, CACNA2D3, CAMK2N2, CAMK4, CAMKK2, CASP1, CBL, CBR3, CBS, CCDC28B, CCDC50, CCM2, CCNI, CD177, CD59, CD82, CDC14B, CDC25B, CDK6, CEBPD, CERS5, CETN2, CFAP184, CFL2, CGRRF1, CHMP4B, CHST2, CISD2, CIT, CLCN4, CLNS1A, CLP1, CMC2, CNEP1R1, CNIH1, CNNM3, CNNM4, COCH, COG2, COL1A1, COLGALT2, COQ8A, CORO1C, CPLANE2, CPQ, CRTAP, CSNK2A2, CSRP2, CSTF2, CTNNBIP1, CTNNBL1, CTNND1, CTRB1, CTRB2, CTSL, CUBN, CUTC, CWC15, CXCL11, CXXC4, CYP26B1, DACT1, DACT3, DAZAP2, DCAF16, DCAKD, DCBLD1, DCLK2, DCUN1D3, DDX17, DDX24, DERL2, DES, DET1, DGKD, DHX8, DNAJA4, DNAJC11, DNASE1, DNMT3B, DOCK10, DPH2, DPH3, DSP, DYNC1H1, DYNLT1, E2F8, EBI3, ECI1, ECSIT, EDARADD, EI24, EIF2D, EIF4ENIF1, ELAPOR1, ELF3, ELOC, EPG5, ETS1, EXPH5, EXT2, EZR, FAH, FAHD1, FAM117B, FARS2, FAT1, FBH1, FBN1, FBXO9, FEN1, FGF1, FKBP1C, FLVCR2, FMN2, FOXRED1, FRMD4A, FYCO1, FYN, FZD1, FZD5, GAB2, GADD45G, GALNT2, GATAD2B, GBP3, GCN1, GCNT2, GGA2, GJC2, GLIS2, GPN2, GPR19, GPS1, GPSM3, H2AX, HDAC1, HDAC8, HDLBP, HECTD3, HES1, HES4, HIKESHI, HK2, HRH1, HSBP1, HSBP1L1, ID1, IFIT1, IFT172, IL10RB, ILF3, INSYN2B, ITFG2, ITGA2, ITGB4, ITPRIPL2, JAK1, JPH2, JUN, KDM4A, KIAA0319L, KIAA1549L, KIAA1614, KIAA1755, KIF16B, KIF5C, KLC1, KLF4, KLF5, KLHL22, KMT5A, KRABD4, KRABD5, LAGE3, LAMA1, LAMA5, LAMC1, LAPTM4B, LAYN, LCMT2, LHFPL6, LIPA, LONP1, LYST, MAGEF1, MAP2K1, MAPK14, MAPK8, MAPKAP1, MARCKSL1, MBD5, MBOAT2, MEAK7, MED6, MESD, METTL9, MGAT2, MICAL2, MKS1, MLLT6, MLX, MME, MNAT1, MPP4, MSANTD3, MT-ATP6, MT-ATP8, MT-CO1, MT-CO2, MT-CO3, MT-CYB, MT-ND2, MT-ND4, MT-ND4L, MTCL1, MTG2, MXD1, MXD3, MYEOV, MYL12A, MYL12B, MYO1D, MYO7B, NAAA, NABP1, NBEAL2, NCAPD2, NCF2, NEIL2, NFE2L2, NGDN, NGRN, NHEJ1, NOD1, NOL4L, NOL6, NRROS, NSG1, NT5E, NUP50, NUPR1, OARD1, OASL, OGG1, OSTC, P4HA2, P4HTM, PABPC1, PABPC4, PANK2, PANX1, PARM1, PATL1, PCBP2, PCDHB15, PDCD1LG2, PDGFA, PDPK1, PDXP, PEAK1, PFAS, PHAF1, PHF10, PHYKPL, PITRM1, PJA1, PLA2R1, PLCB4, PLCG2, PLEKHO2, PLLP, PODXL, POGZ, POLR3GL, POPDC3, PPP1R3C, PPP1R7, PPP3CC, PRELID2, PREP, PRICKLE1, PROSER2, PRRT3, PRXL2C, PSAT1, PSMA6, PSMC3IP, PSMD10, PSMD13, PTGIR, PTK2, PTPA, PTPRR, PURA, PYCR1, QARS1, QPCT, QSOX1, RAMAC, RASD2, RBM15, RBM24, RDH11, RERE, RFC2, RFTN1, RHBDL2, RIT1, RLIG1, RMND5B, RNF11, RNF152, RNF207, RNF26, RPIA, RPRD1B, RPRD2, RREB1, RRP36, RUBCN, RWDD2A, SACK1H, SAPCD2, SART3, SDSL, SEPHS2, SERPINE1, SGPP2, SHMT1, SIAE, SIK3, SIX5, SLC17A5, SLC1A4, SLC22A5, SLC25A14, SLC25A39, SLC30A1, SLC35A4, SLC35F6, SLC38A6, SLC4A8, SLC66A3, SLC9A6, SLPI, SMARCA4, SMARCD1, SMYD4, SNN, SOCS7, SP110, SPECC1, SPTBN1, SQSTM1, SRPRA, SRPX, SRR, SSBP1, STARD3NL, STAT3, STX12, STX3, STX6, SV2A, SVIL, SWI5, SYT11, TBC1D2B, TBC1D9, TCEAL8, TCN2, TERF2IP, TESK2, TIAM1, TIRAP, TLCD2, TLE2, TMED10, TMEM116, TMEM126A, TMEM164, TMEM40, TMEM59, TMEM87B, TMLHE, TNFRSF11A, TPCN2, TRAPPC9, TRIB1, TSPYL2, TSR2, TUBA1A, TUBA4A, TULP3, TUSC2, TXN, TXN2, TXNDC12, UBAP2, UBE2B, UBE2E1, UBE2N, UBE4B, UBFD1, UBIAD1, UBN1, ULBP1, UPRT, USP19, UTP14A, VCPKMT, VEPH1, VMAC, VPS11, VTI1B, WASHC3, WDR4, WDR45B, WNT9A, WSB2, YIPF6, ZBED3, ZBED4, ZBTB39, ZBTB40, ZC3HAV1, ZCCHC14, ZDHHC6, ZNF226, ZNF267, ZNF3, ZNF33B, ZNF384, ZNF410, ZNF490, ZNF503, ZNF790, ZNHIT3
